Paper: PMC13654225
Gene lists read by software from the paper's tables and supplementary files (Rummagene). Names were converted to human gene symbols, whatever the organism studied; row order is not kept.

Column: v1.xml-Table_1-Marker
Genes (9): ABCB1, ABCG2, ALDH1A1, BMI1, CD24, CD44, MYC, NANOG, SOX2
